Paper: PMC6634428 (part 1 of 2)
Gene lists read by software from the paper's tables and supplementary files (Rummagene). Names were converted to human gene symbols, whatever the organism studied; row order is not kept.

Column: pbio.3000365.s014.xlsx-Markers_of_cluster2_subclasses-gene
Caption: containing various cell classes to obtain a more accurate identity for each single cell (**S4 Table**)  Markers of reclustered clusters and DEGs of all cell classes.DEG, differentially expressed gene.(XLSX)  Click here for additional data file
Genes (573): VAMP2 QSOX1 FCGRT NBL1 H4C5 GTSE1 SPRY1 NSUN4 STK36 AURKA ASXL1 LRRC17 RAD21 TMPO LRRC27 CBLB DNASE1 RGS2 NKAIN4 BCAP31 MGP CCL3L3 CIP2A NEBL DCT SYNPR SLX4 TMEM8B RBMS1 APOLD1 NCKIPSD HUNK COL9A2 PPP1R10 PCSK1N H2AC4 CCNB1 SYNE1 THSD7A PABPC4 TSPYL2 DSEL RRBP1 PIMREG AKAP13 SFSWAP ID1 RBM4 COL1A2 H3C2 ASXL2 NFAT5 ARHGAP35 HBA1 CCDC57 EAPP WASF2 APLP1 MXD4 USP8 EVL PRRG4 DEDD2 IER5 PAPSS2 STC1 LAMB2 SEMA6A DYNLRB2 POLL IFI27L2 FBLN1 CITED2 ZRSR2 PTGR2 MLLT1 PNPLA2 OLFM3 DUSP6 CDCA3 ECM1 RRAS WDR74 MORN5 PFKFB3 SLC25A14 LAMC3 CKAP2 PRC1 KNSTRN STOX2 NRP2 RSPH9 TENM2 LHX9 DBT CENPF DDX39A C1QB H3C7 KRABD3 PLD4 SMOX FBN1 SRF SLMAP CPNE3 SAMD4B CDON H2BC26 GSPT2 FAM193B DHRS3 SH3PXD2A GPATCH2L C1QA TYROBP TBX3 TACC3 H3C10 H4C2 ZNF300 CDK1 H2BC3 SRGN AHI1 EFNA1 OPTC HSD3B7 SLC7A6 ARL4A LHFPL2 RDH10 H2AC14 NKIRAS2 ZNF432 H2AC21 MT-ATP8 NFKBIA C1QTNF4 EIF4A1 LRATD1 UNC45A ZMYM3 FAM167B PNKP IFT88 PTTG1 ANKRD35 RERE TSPAN9 NRDE2 SEMA3B MEGF8 KRT8 ARHGEF39 SH2B3 GPBAR1 MOB3A CTSB TUBB4B WNK2 ZBTB16 KMT5C H4C13 CCDC146 TFE3 H2BC18 MROH8 KIN PLXDC2 MAFB ZNF678 UBE2T FHOD1 TRIM41 PALMD HSD17B2 CST3 LONP1 SERINC2 MZF1 IFITM3 CCDC157 GOLGA8B ANXA11 GADD45B NCOA7 MXD3 FRMD4A ALKBH8 SYCE1L CHSY3 BPTF JAG1 TRIM56 GNB4 CKAP2L SLC19A1 ZNF581 PXDN ID3 TUBB2A ATP6V0A1 EMC1 HBA2 ZBTB25 LMO4 ZFAND5 H2AC20 IREB2 WDR45B CLDN1 PDZD4 COL5A3 SCNN1D MROH1 H3C3 C3 ZFHX4 CCNB2 MAP3K8 H2BC11 HES6 COL9A3 ZNF440 ARMH3 SDCCAG8 FAM50A TKFC ITSN2 DGKA GEMIN4 MEIS2 DMD LARP4 GARRE1 CACNA1D RHBDF1 ARHGAP18 LAPTM5 CNTNAP3B COLEC12 CTDSPL2 TMEM160 SMAD3 MINDY1 IQSEC1 DIP2C H4C8 FNBP1 OBSCN INPPL1 R3HDM1 ZNF618 MAGI3 CAB39L FN1 HMX1 TMEM134 NLRP1 ITM2A ITM2C SGK1 EGFR NFIB C1orf159 BNC2 ACAP3 BGN CYTH1 TBX2 MSRB2 DNMT3A SLC3A2 HJURP KIF4A H2AX FYRD1 BIRC5 DRC3 REV1 EGR3 PBK CUEDC1 FTH1 CUX1 JUN ACSS2 SORBS2 AK1 ATP2B4 FCER1G IER3 PLOD1 ZNF692 EMP3 LITAF PLXNA3 FLRT3 MYADM CAMK4 PHLDB1 TPX2 CDCA8 CRACR2B IRS2 LIN7B ZNF574 TJP1 BHLHE22 PDXDC1 AKNA RHOC THY1 SCG3 STX7 PLEKHG2 MAP3K11 AKAP8L H3C1 NAA40 BLVRB POLR2A UTRN CCNA2 PDE4D H3C11 CCL4 TLE4 SLC43A2 COL11A1 MTUS1 HPS5 MIS18BP1 ZBTB48 ALDH1A1 SLC50A1 MXRA7 RELN LSM10 REL CAPN15 HEXIM1 CCL4L2 HCK CDH6 TERF1 CLN3 ZNHIT2 H3C8 CAST ST3GAL1 CHD3 CLASRP MID1 COL6A2 PLCB2 FAAP20 ANXA6 DLGAP5 RSRP1 ERO1B ENC1 ING2 DNAL4 CAPNS1 SLC2A3 PKN1 FLT1 DLL1 BOC TPP1 FOSB H2BC17 COG4 LMNA ABCF2 TOB1 MAPK3 SHISA2 KLF4 PDE11A ING1 HLA-DRB1 CHPF PPP1R9A H2AC6 OSBPL6 FOXO3 UBE2C WFDC1 H4C4 GAS7 KRT18 TRPM3 COL9A1 SMARCA2 CSRNP3 LMAN2L CNNM1 FAM20C PCDH10 NPLOC4 NEFL SLC35B4 SPHK2 KIF11 TET2 DKKL1 CKS1B TNRC18 GAK S100A13 SURF4 EVA1B STAT3 NR4A3 SMARCD3 CCDC171 PPP1R15A PCYOX1 PEMT ARHGEF37 ACYP2 KIF22 ZNF467 PTPRJ RMDN1 MMP14 NEK2 HLA-E AURKB P4HA1 RHOG PARP14 PDE1B INTS6 CTSH AGAP3 IGFBP5 RSPH1 LAMA4 DDX39B TMEM121 CD14 ZNF619 LIMK2 MKI67 DSP DYNC2I1 CDK20 NAV1 CSF1R KIF20A TGFB2 DBF4 FOS ORAI3 PRR11 AKAP9 TYW1 MOK AAK1 FUCA2 AKT2 BRD2 DTNA STK17B ERV3-1 NUF2 PLK2 SPATS2 ID2 DCTN1 PTPRQ KLHDC8B MTCL1 ZFAND2B S100A16 SULT1C4 BCL11A CCDC88C CDKN1A STPG1 EXOC7 MAPK8IP3 CPNE8 EFNB2 TNRC6A DCAF10 LGALS3BP CFI MYLIP SERTAD1 BCL6 ASPM ASS1 HLA-DRA RBBP6 DSE PHLDA1 CRIP2 DMWD GRIA4 VCAN LAG3 MECOM SUCO PRMT9 FAM53C KDM4C EML4 SCRN2 FKBP14 ZIC1 RABL6 SPIRE2 ATF5 PSMC1 KDM4B NUSAP1 DCAF11 TBX5 S100A11 HIF3A SDC2 BUD23 TIMP1 PKD1 WDR13 SMC4 H2AC11 HAP1 EGR2 TNS3 IQCE RAF1 APBB1 MBOAT7 SPTAN1 BORCS7 GALT CD74 SOCS2 SERPINH1 MPZL1 IER2 GPX3 ZNF714 SLC25A36 H1-5 PMS2 SLC44A2 TOP2A H2BC14 MBTPS2 AFF3 CDKN2D NECTIN3 ABLIM2 TTLL3 GPR183 NR2F1 CKAP5 RASD1 PHLDA2 PML HBG2 ATXN1 CSPG4 KPNA2 AP2A1

Column: pbio.3000365.s014.xlsx-Markers_of_cluster4_subclasses-gene
Genes (15): NNAT MT-ATP8 MT-ND5 RGS10 HSPA1A MT-ND4L RCVRN NDUFB3 ISL1 MDK ONECUT2 S100A10 HSPA1B SRP9 NELL2

Column: pbio.3000365.s014.xlsx-Markers_of_cluster10_subclasses-gene
Genes (40): TES ANGPTL1 RHOC PRSS35 OLFM1 WIF1 RCVRN RAB31 LGALS1 SPON1 ITM2B GAD2 MDK GYPC FADS2 SYT4 SNCG CRYM AHI1 TF METRN RLBP1 SAT1 RBM6 GPM6B MAPT SLC1A3 CHPF OTX2 PLP1 B2M RIMS2 GPX3 CNTN2 AMER2 PDC GAP43 PTN GNB3 PRPH

Column: pbio.3000365.s014.xlsx-Markers_of_cluster16_subclasses-gene
Genes (59): PDC MPP4 AHI1 APC ANK3 PTPN13 CD200 KCNV2 FAM107A SCN3A CADPS RD3L GNAT1 VSX1 MRPL21 GADD45G SUB1 TMEM176B TMEM244 GUCY1A1 RAX2 ST18 AIPL1 NEUROD1 GNGT1 RUNX1T1 FAM161A ANKRD33B GNGT2 RP1 DYNLL2 CNGA1 MAP7 CALM2 PPIG CNGB1 CHN2 EPB41L2 SVIP PLEKHB1 FAM171B NTM GNB1 AMER2 STIP1 PRDM8 KIF1B NR2E3 MAK MEIS1 MAF1 MCC NRL FRMD3 PROM1 IFI27L2 EDIL3 GNAO1 LPGAT1

Column: pbio.3000365.s014.xlsx-DEGs_related_to_Fig_S2J-gene
Genes (684): DHRS3 TBX2 BUB1 CDK1 ARMH3 HEXIM1 EEF1B2 H4C8 MAD2L1 RRAS CRIP2 ERICH5 RERE MXD4 PRSS35 DMD HSPA1A ZBTB48 WDR74 H2AC14 MMP14 P4HA1 TJP1 HMGN2 BOC NDC80 PPP1R10 TRPM3 ASPM BIRC5 OSBPL6 CLASRP SFRP2 JAG1 TBX5 MCM2 POLL ACYP2 OLFM3 DTNA MEGF8 TSPAN9 PHLDA1 BEX1 ATP2B4 R3HDM1 SLMAP PCBP3 QSOX2 ARHGAP11A C1QB H3C10 HILPDA H2AC21 POLG2 OTX2 CCDC57 SURF4 C1orf159 AURKA NPLOC4 H3C11 SLC2A3 NCKIPSD IER3 GATAD2A RCVRN H3C2 ST3GAL1 PCDH10 MYLIP TUBB2A TPX2 H1-3 STRA6 NEFM LSM10 ASXL1 STK36 NCAPG KIAA0586 RELN CIP2A PDXDC1 PARP14 SCUBE1 FOSB BCAT2 MORN5 CDH6 PAICS KLF4 JUN CUEDC1 WDR54 RASD1 KRABD3 ZFAND5 FHOD1 COL1A2 TNIP2 PRC1 COLEC12 BNC2 SCNN1D ZNF467 CDCA8 APCDD1 DKKL1 IFT88 SGO2 LRRN1 GAD2 H2BC26 TNRC6A DBF4 KRT8 UTRN PLTP NUF2 SLC44A2 MOK SMOX ZNF678 FANCD2 SCG3 H4C5 ASS1 BCL6 H2AX FAM50A TACC3 ATP1A3 ST3GAL6 KIN SMARCD3 ZBTB25 CDON SULT1C4 PLXDC2 H3C7 GNB4 SUCO CKS2 ANXA11 DSE PTGR2 PML IER5 ENO2 ANKRD35 PBK KIF20A AKT2 CNTNAP3B SH3PXD2A PHLDA2 SAT1 CCL3L3 TUBB4B EFNB2 CSKMT CAPNS1 GJA1 FAIM2 PPP1R15A VCAN WDR45B LONP1 NAA40 ISL1 CCNB1 CDCA2 H4C2 SDC2 LMO4 CALB1 SMAD3 NXF1 MID1 KMT5C AKAP9 H3C3 GPX3 BUD23 GPX1 PEMT ARHGEF39 STK17B H3C12 OPTC TRIM41 SPHK2 SCRN2 ANLN SLC25A36 ING2 GPM6B PNKP TTK MLLT1 SFSWAP H2AC20 RSPH9 LARP4 CBLB CHD3 CENPK ATOH7 KPNA2 PDC FAM20C TGFB2 CCDC74A SAMD4B LRATD1 CPAMD8 DNMT3A ZFHX4 CHSY3 H2BC14 HLA-DRB1 ZMYM3 BUB1B USP1 PLK2 NSG2 AHI1 PSRC1 POLR2A SGK1 GTSE1 H3C1 FOXN4 SLC3A2 PRRG4 ECM1 CNTN2 TMPO COL9A3 STMN2 DLL1 MYADM EGFR RAX ZFAND2B ZNHIT2 IQSEC1 LMAN2L SLC35B4 CRMP1 AMER2 TNRC18 SPARC MT-ATP8 MYO10 ZNF440 SYNGR2 ZNF618 SLC25A14 NEK2 SERINC2 WFDC1 REL FBLN1 CCL4 CD74 WASF2 NCOA7 AP2A1 HAPSTR1 LITAF APOLD1 GNB3 CKAP2L FUOM NECTIN3 SRGN CMTM7 PABPC4 ALDH1A1 ZBTB16 CPNE8 H2BC3 PFKFB3 RHOG CRX MAPK8IP3 ING1 DCAF10 IER2 NKIRAS2 TF CCL4L2 SLC7A6 S100A13 OBSCN KIF23 IREB2 UBE2C CDC25C MXD3 DLGAP5 UNC45A FUCA2 LHFPL2 KIF15 LAMA4 PTPRJ SMARCA2 PFN1 H2BC17 PLXNA3 SPATS2 GAS7 CAST DUSP6 LRRC27 HCK CCNA2 ATP6V0A1 SKA2 PIMREG FNBP1 ATXN1 ELAVL3 FAAP20 GPR183 H4C13 SRF SHISA2 KNSTRN USP8 COG4 NSUN4 FAM193B TERF1 BGN FTH1 CCDC157 NCAPD2 LPAR4 CRACR2B CCDC88C PRMT9 CDHR1 STOX2 DNAAF3 TLE4 TOB1 MKI67 GOLGA8B H2BC9 MAP1LC3A TFAP2B ANXA6 CFI LIMK2 CTDSPL2 PLCB2 TTLL3 DIAPH3 PDE11A MGP DMWD COLGALT1 HBG2 DEDD2 H1-5 COL9A1 COL9A2 ZNF692 HUNK ARHGAP18 FN1 ZNF581 DDX39B MPZL1 TFE3 FOS HLA-E ITSN2 UBE2T CLDN1 MSRB2 DNAL4 DSEL USP14 ATF2 CCL2 SPON1 ZNF714 PLD4 ENC1 GRIA4 ZRSR2 SREK1 FYRD1 EZH2 CENPF ANKRD26 STAT3 SPIRE2 HSD17B2 ATG12 MINDY1 PLK1 LAMB2 SERPINH1 ARL4A DKK3 TSPYL2 H2BC11 TBX3 CPNE3 CRTAC1 PRR11 TRIB2 CAMK4 RRM2 SLC50A1 ATCAY SMC2 MROH1 PHLDB1 NUSAP1 TMEM8B HSPA1B NEBL KLHDC8B MROH8 S100A16 MCTP1 IFT56 RSRP1 RBM4 ZNF619 CYTH1 GPBAR1 KIF20B PDE1B FBXO5 CDCA3 EIF4A1 CTPS2 BRD2 MBTPS2 AKNA PALMD EGR2 PCDH7 FKBP14 MZF1 ABLIM2 ERO1B BUB3 SPC24 ERV3-1 LAPTM5 DCAF11 ID2 CKAP5 DSG2 RAD21 ARHGEF37 HMX1 EVA1B GSPT2 VEGFA TYW1 HNRNPA1L3 PTN HIF3A GAP43 HMGA2 HSD3B7 S100A11 TMEM160 ALKBH8 HLA-DRA ICMT TMEM121 ITM2A ZNF574 NEFL GPATCH2L TFAP2A ABCF2 ZNF432 DSP KDM2A CDC20 PTTG1 SRRM3 ATF5 EML4 DDX39A MTCL1 SLC43A2 CTSH ZNF827 IGFBP5 RDH10 INA CDKN3 SYNE1 REV1 KDM4B BPTF AKAP6 KATNBL1 KDM4C AAK1 CITED2 FCER1G FCGRT H2AC6 PNPLA2 GPATCH4 H3C8 KDM5A C1QA PKN1 TKFC TEKT2 PLEKHG2 KIF4A COL6A2 SYCE1L LAMC3 ID3 PLP1 ZIC1 INTS6 GEMIN4 GARRE1 UPF3A ID1 DAPL1 PXDN ANGPTL1 RABL6 PTPRQ PCYOX1 RHBDF1 THSD7A FAM167B SMC4 H2AC4 GADD45B ATP6V1B1 CTSB MEIS2 H2BC18 STC1 FLNA LHX9 KIF2C RGS2 COL5A3 MAFB PKD1 ROM1 NSG1 PAPSS2 HMGB2 FAM53C STX7 SOCS2 MED6 RLBP1 CDK20 AKAP8L NR4A3 DNASE1 H2AC11 RAF1 CKAP2 SPC25 TIMP1 ARL6IP1 NFIB CENPM C21orf58 TYROBP GAK SNCG BORCS7 STMN4 NINJ1 DCTN1 CCDC171 GPC6 DRC3 INPPL1 CKS1B MBOAT7 TOP2A QSOX1 RSPH1 PLK4 FABP7 NKAIN4 PLOD1 H6PD H2AZ2 SDCCAG8 WDR13 TENM2 DGKA LGI4 NRP2 CAPN15 FLRT3 KIF22 HJURP AFF3 OSCP1 RAB34 ING5 LGALS3BP SEMA6A MAP3K8 MAPT SERTAD1 CCDC146 BCAP31 DZIP1 LRRC17 SYT4 CCNB2 SGO1 AURKB SYNPR RBBP6 EMC1 AK1 NRL ADCY1 LMNA WNK2 LAG3 SORBS2 BHLHE22 GNL2 WIF1 CRYM SLX4 CSF1R CENPE PRPH CUX1 EAPP ARHGAP35 HAP1 CHGB DYNC2I1 NCAM1 BCL11A DYNLRB2 KIF11 NR2F1 DBT SLC1A3 AIPL1 SH2B3 MECOM AMPH KRT18 NFKBIA ZNF300 ASXL2 MAGI3 PSMC1 FGF19 CNNM1 PABPC1L TMEM134 MIS18BP1 H4C4 RBMS1 FBN1 AKAP13 PPP1R9A

Column: pbio.3000365.s014.xlsx-DEGs_of_all_cell_types-gene
Genes (1812): MT-CYB MORN1 ATP2B1 SRGAP2 APBB1IP MPP4 IRX2 CASP3 LGALS9 CDKN2D EDNRA TRIB2 TPRN MDK DCAF12 HSD17B2 CLIC1 RAP1GAP EBP ZNF804A TMOD1 PRDX5 FKBP7 TUBB CALB2 COL2A1 SCG3 TEX2 RAB2A ST18 H3-3B KLHL3 ANPEP DBI FNDC5 SLC2A6 SH3BGRL3 MRC2 NIPSNAP3A GHITM RAB6A NRN1 SNCG AKAP13 CENPK GUCY1A1 TPT1 TPD52 DCDC1 ARPP19 MGST3 TRAPPC1 BIN1 ATP6V1G2 EPHA5 SLC26A7 HSF1 CACNA1B RERE CD63 PXDN BSG ELL2 RTN1 ITGAV TLR10 MCL1 SYT7 CXCL12 VSTM2L NFE2L2 BLNK RAB27A AMER2 GYPB CDR2 PTPRE PDGFC SDC2 CD200 TFAP2D SNAI1 CR1L ARPC3 CRIP2 NFKBIA DKK2 TSKU AKAP9 P2RY13 NME1 MPP1 NHERF1 SNX3 PRDM8 S100A11 FDFT1 FIS1 RARB ROCK2 XK SLC25A37 SLC7A8 GLRX CAP1 BAG3 NRCAM HLA-C SP100 RGS10 AOAH AKAP6 LAIR1 TACC1 HMCN1 HCLS1 STING1 NBAS POU4F2 MYH10 TIMP2 ELAVL2 GPR180 PKLR TSC22D1 MLLT11 NAA50 PBX3 GRK2 RPL29 CDH11 HERPUD1 MT1H NKAIN4 GNS SELPLG CTSD RUFY2 S100A10 SLC16A8 UHRF1 SIX6 GYPA GNG12 TSPYL2 TMOD2 SIPA1 ANGPTL1 PTCH1 HSP90B1 STK3 RHOJ CDC42EP4 TAL1 PIMREG GNG5 ELN NTM ISL1 IL40 VDAC3 LGMN UBA52 TMEM97 S100A4 CHCHD7 FRMD4A ETS2 GSTO1 ARHGAP28 CX3CR1 ESPN COMTD1 PTPN14 TPBG CNTN2 TCEAL8 NHERF2 TMEM164 GMNN STMN4 FXYD6 DYNC1H1 CTSL IRX3 ATAD2 DYNC1LI2 NKAIN1 TNFRSF1A LCP1 FAM161A SULT1E1 SVIL KLF1 SH3KBP1 KLF7 CBLN2 CACNA1F MCM5 HPS1 SFRP5 TTYH3 EMX2 TBX18 HAS2 HCK COL1A1 SLIT1 HPGDS PCLAF RTL8C PREX1 YAP1 GALNT1 CORO1A LPL HMBS CASP1 WIF1 COL4A2 AEBP1 SEC24D CTSH UBAP1L PARP14 MGST2 ITM2A BHLHE40 LAMC1 KDELR2 DPYSL4 IL10RA NFIB CRMP1 CCR1 SEC11C ECE1 MRLN MT-ND1 CETN2 ACLY STARD3NL APOE PLPP3 HELLS DDR2 PLAUR LAMA4 CNDP1 KCTD16 RNASE1 CLIC6 EPHA7 GNA13 MOB1A C1R PRDM16 STRIP2 PTAFR FOS RXRG RGS19 ATP5F1E SMARCA1 RGCC ITGB2 PLXNB2 ROM1 ENTREP1 FYB2 SMC6 SESN3 COL3A1 ENTPD1 TF CPAMD8 UBE2T ZFP36 AMOTL1 MCM2 APBB2 BNIP3 ARHGAP45 SLA PABPC1 FAM171B KCTD12 GMDS NUDT4 RPL35 UACA DKK3 MAF EGFL7 RPS6KA1 RAB34 FZD5 TP53I3 KIF3A EFEMP1 GSTA4 OSTC OLFML1 NELL2 MKNK1 FGF13 CANX EMILIN1 SEC62 PHYHIPL PSAP CPEB4 PRKCD RNF213 CHPT1 PFDN2 PLPPR1 FOSB ERBIN RNASET2 SPECC1 PCDH7 SLC2A3 ADA ANXA1 ARL4A STT3B CDKN1A FBN1 SERTAD1 CALM3 RAB3B INA COL5A2 TLCD4 GPI CA14 CLDN19 NET1 PLEKHB1 COX17 SCAMP2 CPOX IPCEF1 SLC6A20 TMEM244 TBX2 HSBP1L1 DCTN2 YOD1 GRIA4 ATP6V0E1 PTPRZ1 ITSN2 TMEM14C FGFR2 FBLIM1 SLC38A11 RIPOR3 MGST1 SORBS3 CTSC CLU CLRN1 DNER TNFRSF14 SLC4A10 PRKCQ B2M RP1 CFI CAPZB GM2A ALAS2 SYT4 GAS6 H2BC9 SRGAP1 LRAT PLEKHA1 GULP1 ANK1 GTF2A2 ASAH1 DPP7 TTLL12 LRATD2 COL4A1 SRSF7 RSPO3 SUSD3 PTN SCN9A MEIS2 HSD17B14 NDUFB8 HBB FYN RBX1 MYL9 NAGK STX3 SOCS3 PPP2R2B GYPC HCN3 GNG13 MYO1F IGFBP4 KRT8 LITAF HEMGN CXCL8 TFPI RIT2 GPR34 KANK2 PLP1 PRUNE2 CCND1 TOX PTPRC EPB42 SPI1 JAKMIP2 HEY1 CTSB TMEM52B PKIA RBMS3 SKAP2 DLG2 SLC1A7 H2AZ1 RHBDF2 BIRC5 FST SOX11 CEBPD NEUROD1 PRDX6 ONECUT1 ATP6V1C2 TMEM215 PARVA FRMD3 HBM H4C3 ARHGAP9 RAN HSPA1A CTSV GRIA2 FURIN ARPC1A ACTL6B TMEM35A CLEC7A HLA-DMA MFAP2 MT-ND5 P3H1 CKB KIAA0930 SPTA1 OAF NRP2 FGL2 PDC PLVAP LPXN SELENBP1 CDO1 MPC2 EIF1B GAP43 FCGR2A CTSS BIRC7 MT-ND4 SNAP25 SLC38A1 IFITM2 PLD5 RBFOX3 MYCN FOLR2 SCOC MEIS1 CD74 MTURN GLT8D2 LY6E MYL4 OGN DBN1 TUBB6 CPVL WFDC1 FTL MERTK PRNP SIGLEC10 ARHGAP4 LUC7L3 EMCN MTCH2 RAMP2 VSIR ITGAX EPHB4 GET1 SNRPG TENT5C AANAT TGFBI PPP1R1C COL6A3 NDRG4 CMTM7 FECH SNRPB NPIPB5 PAFAH1B3 KCNMA1 MEIS3 LSP1 SPRED1 GABARAPL2 TCEAL9 ROBO2 RNF5 THY1 TPPP3 AHI1 FABP5 MIMS2 CXADR ARPC1B PDPN DCT TGFB1I1 SLC3A2 NCKAP1L CABP1 FABP7 SLC4A1 TXN SLC2A1 PLXND1 CHGB SMIM7 GPRC5C SLC38A8 EPHB1 MEST GDAP1 HLA-DRA TMEM119 MARCKSL1 TSPAN32 CCN2 S100A13 ACSL4 RAP1A VBP1 ADAM9 HDAC2 TLR4 PLXDC1 FKBP9 OCIAD2 RCN1 PRXL2A AP1B1 GNB3 IFNGR1 SLC1A3 GIMAP4 CPXM2 TIMP3 FIBP C3 RASSF8 VSX1 GPNMB COTL1 UBXN4 FABP3 TENM3 LY86 MT1E ATL1 HLA-DMB BCL2L1 RARG EGFR AHNAK PPP1R1A C1QA ELF1 TBCB UROS SFMBT2 MARVELD1 PRKAR1A BTBD8 SV2B RHCE ZC2HC1A GDI1 DIRAS2 RD3 ELOF1 IL13RA1 RIMS2 MAP7 RAX2 TAGAP GALNT10 SLC1A5 MEAF6 DACH2 FBXW7 PTTG1 TWIST1 TRIM38 SERPINF1 LYPD1 VEGFB MAP4 LAT2 PEAR1 NDUFS4 NR4A2 ZWINT HAVCR2 DAPL1 TPM1 HBQ1 MFAP4 EDN3 DTD1 CDC42EP1 TGM2 MAFF KIF3C PGAM1 TOX2 BMP4 ANKRD33B BIN2 ANXA5 MEF2C WLS CRABP2 VAV1 CSF1R LAMC3 CABP2 CYP26A1 LIPA LUM PPP1R14B EPS8 EVI2B SCN3A MT-ND3 SYNGR2 P3H4 SPTB KEL CDKN3 TXNIP NREP SQLE EVI2A PLAAT3 CD300A PRDM1 SNED1 SLC22A8 GNB4 MILR1 NHS IQGAP1 RAB10 NETO1 PCOLCE ABCB10 VAT1 FKBP1B ACY3 C1QB MAPT NDC80 CNPY3 BUB1 PCBP4 MT2A ALOX5AP SPARC GPX3 MAGT1 CYRIB OLFML3 MCM7 PEA15 BPGM LGI1 PFN1 NCF4 SFRP1 TTR SLC35D3 WAS ZCCHC17 MKI67 BNIP3L SCUBE3 CCDC88A COL8A1 IDH1 FHL1 PHACTR3 CCT5 RPE65 FGF19 NDUFB6 LTBP3 TFAP2A CORO2A CYP2W1 UBE2E2 MYL12B TMSB15A IL6R ARPC5 WDR26 DCC HSPB1 CTSE GSTP1 SDC1 INPP5K CNTNAP2 NBPF14 DRD4 TUBG1 LSS CD24 SOX2 CAT PSAT1 PPP1R18 GAPDH LAMB1 TCF7L1 HLA-B STRA6 TSPAN10 NINJ1 APRT ATF3 PNMA1 PLXNC1 ETS1 SULF1 PLTP PRPH2 RAC1 WDR47 ADD3 HMGA1 GOLGA4 ARHGDIB XPR1 SLF1 YBX3 IGF2 ANP32E SH2B3 LAPTM4A MCAM SST NNAT RCVRN NFIA IGFBP7 SYK MT-CO1 MFSD1 YWHAH PCOLCE2 ADCY1 DOCK4 PCP4 TPI1 PHLDB2 IQGAP2 RAP1B HMGA2 EZR CDHR1 DAB2 CYTH4 A2M RPL36AL KIFAP3 HMGCS1 TTYH1 DPYSL5 MT1X FOXF2 PDLIM5 NID1 CD37 KLHL1 CD164 NRXN1 TCP1 TOP2A NFE2L1 MAPRE2 EBF3 HCFC1R1 CRABP1 GINS2 SERF2 CADPS RGS2 FCGR1A SLC39A12 PDGFRB TRIM36 SNX22 FGD2 PCGF5 TLN1 CYBA PPARGC1A NAV1 UBE2C HBE1 ARPC2 HCST RTN4 COX7B CRYBG3 APOD COL27A1 TPM4 CPNE4 SLC29A4 DDX5 LXN STK4 LGALS1 CYCS EGR1 SORL1 RPS2 DOCK2 STMN3 QPRT DCDC2 AGAP1 MFAP3L EIF1AY KLHL35 CACNG3 PAX6 CD83 RCSD1 PLBD1 GNAT1 SEMA6A CDC42 TXNDC17 SEZ6L BTF3 LRTM1 DCXR KCNV2 GNG2 BIRC2 MAK MT-ATP6 ELMOD1 BMP7 PLXDC2 FSD1 CHRNA3 GRB2 ACSL3 TTLL4 LIMA1 TIMP1 TMEM263 MAP2 MYL12A TMEM176B FBLN1 IER2 AHSP ANLN CREB5 SNAI2 GPX1 MSI2 PPT1 TAGLN3 TRNP1 TNFRSF1B ASB13 SAMSN1 GPR183 SMARCA2 ODC1 ONECUT3 NRL MLANA DCLK1 NEFL PDE6D SLC4A4 CRISPLD1 NSG2 UXT SCUBE1 GRM6 CD81 FBN2 CYP27A1 RGR EPB41L2 CCN1 FAM241B CSF3R EFNB2 NOTCH3 P2RY12 OSBPL1A RAB13 SMIM1 ADAM28 HMGN2 DOCK1 PSENEN STK10 TPM2 TPST1 BLVRB NFKBIZ RBP3 HLA-DPA1 CPXM1 LMAN1 BHLHE41 DPYSL3 GMPR IRF8 SIX1 BCAS4 SMS BEST1 SYT5 ZYX CFL1 APLP1 LAP3 AFAP1 YWHAG FXYD5 EGFL6 SCARA5 PLXNA2 BACE2 MAB21L1 RAB3A CD99 NAV2 GATM BTBD10 CLIC4 ITGB1BP1 EVA1B PGM2L1 YWHAZ FLNB PRMT2 VSIG4 AP3S1 LGR4 NBPF19 ALDOC ATP8B4 CSF2RA LY96 ECHDC2 CA10 MET SMIM5 CRYM SERPINH1 AURKA BTG2 ACTR10 KRT18 PEX7 LPAR5 SPATS2L TMEM14B GNAO1 CENPM ARHGAP25 SVBP EFNB1 IFI16 COL1A2 LMO2 SLC25A39 POLR2K COL4A5 CCBE1 SEC14L2 C1S STMN2 GNAI1 NR2E3 NCOA4 CMTM6 TRPM3 CENPW KIDINS220 CNR1 CNRIP1 CDCA7 TROAP CCDC112 S1PR3 PMEL ANXA2R LIMS1 CCDC181 OLR1 RBFOX2 EPOR ESAM CHN2 GLIPR2 DYNLT1 DHRS3 RHOA EFEMP2 TMT1A ACTR3 AKR1C1 TREM2 IMPG2 PARD6B RLBP1 TMA7 LTBP1 OSTF1 HMGN3 PIP4K2A MGARP TFAP2B SDCBP RPA3 GPR143 NAA20 REEP1 RRM2 IGSF6 LRFN5 PALD1 RALYL ZMAT2 MAP1B FLRT3 WNT2B LDOC1 FEZ1 NUF2 NKAIN3 FNIP2 GADD45B CRYGD FBXO7 SPP1 MIS18BP1 EDIL3 MXRA8 PPP1R15A NUSAP1 GAD2 SORCS1 ADISSP SEMA3B VIM TLE4 TCEAL7 KLF3 FAT3 ADAP2 PODXL L1CAM TYR KLC1 PRR13 CDS2 MYT1L PCNA SLC22A4 KLF4 FAH RBPMS CTNNAL1 ELAVL4 MAPK10 FOXN4 SLC5A6 CENPU SOSTDC1 FCGR3A GALNT2 NPL CCL3L3 KCTD15 CADM1 PBXIP1 WASF2 COL21A1 BMERB1 SEL1L3 LUZP1 NEUROD4 RHOG CRYAA HLA-E C14orf132 TUBB2A PGM5 TRPM1 GNG11 HSPA1B PCSK1N ARL6IP5 GPM6A ANK3 SLC75A1 PDK1 RAX HLA-DRB1 ITGA6 SEMA3C FSTL5 UBE2L6 SHISA2 CKS2 HBG1 RUNX1T1 TMEM14A CREG1 DCN SPON1 RHOB NLN OTX2 ADIPOR1 NTRK1 LEPROT BAMBI SRGN IRF1 MYRF DOCK10 JUP OAZ1 SERP1 GFI1B RAP1GDS1 CHN1 CD248 ITGB1 RHAG MYH9 CYTH3 PTPRF ABHD12 VEPH1 LPAR6 CEP170 FMNL3 CD53 APLP2 LAMA1 EPHA3 CCL4L2 TAF9 FIGN GMFG CENPH APP ONECUT2 NCOR2 ADD2 FLNA ALX4 ANK2 SLC39A8 EFHD2 TP53I11 HLA-A GOLIM4 CALM2 ACTR2 ADORA3 PHACTR2 CCDC80 NOP10 SLC7A5 CD36 SAT1 WWC1 CPLX2 TUBB1 DLL3 MYO1B ELK3 GADD45G HBZ GNAI2 PCSK2 TMIGD3 FAR2 TFPI2 EIF1 PRDX2 SBK1 PYCARD BMP1 UROD PTF1A PARVG MAGED2 CELF4 LRP2 RTN3 ARL3 EPS8L1 NDRG1 SLC45A2 SGCB ENG ACOT11 FPR1 MAGI1 ECI2 CEBPB NR1H2 SEC61G GATA1 FAM162A LAMB2 KLHDC8A COL5A1 HMGB2 SH3BGRL2 QKI NASP PCBD2 PRSS35 NCAM1 DYNC1LI1 SLC7A6 ALDH1A2 SLCO2B1 RPS12 STXBP1 GAL3ST4 MSN TBPL1 MT-ND6 LHX2 CNGB1 NPRL3 PLEK ABHD2 DYNLRB1 FCER1G GABBR2 TBXAS1 FGFR3 OPTN DMTN MAGED4B MYO5C FAXC MXRA5 PIM1 NCAN KLF6 ELAVL3 ARHGAP27 BMP2 ADGRG1 ID1 JAG1 HIC1 TPM3 TMEM205 WWTR1 MS4A7 RAB38 GPC4 CACNB3 NCCRP1 PLD4 ARHGAP30 KIF5C GRN ZNF503 GYPE CCND3 SRP9 MSMO1 AKR1C2 CHRNB3 TMEM98 GDAP1L1 EIF3K SLC35F1 ST6GALNAC1 TESC CDC42EP3 OGFRL1 CYTL1 FAM229B NHLH2 TYRP1 STX1A FLRT2 UBB TRIM56 TYMP TERT FCGRT NICOL1 COL18A1 VCAN PTH1R APOBEC3C HNRNPA1L3 NUCB1 CRTAP LRRC17 RBMS1 ATP5PO CDK1 FKBP3 HINT2 SFRP2 RGMB MMP2 VCF1 BCAP29 COL6A2 IL6ST STRADB RUNX1 ADAM11 PSMF1 UBE2D1 ALDH1A1 C1QC VDAC2 ADAMTSL3 SMTN CEP15 C3AR1 FGFR1 GSN SLC17A6 TAPBP TUBB4B H2AC19 ATAT1 MVD PRRT2 COLEC12 SCARB1 ID2 RALGDS TPP1 CAMK2B IGFBP5 HBA2 GEM NMNAT2 JUNB UCP2 RFLNB TUBB2B TMSB4X GUK1 ZIC2 FOXP2 PAPSS1 CKS1B RRBP1 LHX9 ANGPT1 CAST FOXC2 PCP2 ST6GAL1 SAG TJP1 RORB C1orf54 UFD1 AIF1 SNX5 JUN SWAP70 CLMP PLK2 FOXC1 DACH1 HMOX1 IFITM3 BASP1 PITX1 SYT1 DSTN ZMIZ1 SLC6A13 FGFRL1 MAP6 FTH1 ANTXR1 ETFB NOVA2 ALCAM LIN7A BGN GSTK1 CENPF FAM107A MT-CO3 SLC38A5 TMEM50A DPYSL2 LGR5 RAB33A RBM38 SYNPO2 MED12L TUBA1A RBPMS2 NEK6 PLXNA3 TMEFF2 NRXN3 GLUL GPX8 NAP1L1 DCX RABAC1 ATCAY NPFFR1 ACHE RAB31 FHL3 TAC1 MCM4 ABCC5 DEK MYLIP BLOC1S2 FAM114A1 GNGT2 OSBP2 DBNDD1 PCBP3 HMGCR NCOA7 VEGFA DCTN3 RB1 BEX1 GPSM3 ATP6V1H COL8A2 STXBP2 TMEM204 EMP3 CCNDBP1 ARRB2 DNAJB1 LYN MT-ATP8 HSPA5 PIM2 SAMHD1 TYMS KLF2 ANXA11 EXTL2 UTRN STAB1 ID3 KIF5A CRX CD14 BEND5 GLRX5 CCNL1 UCHL1 ARRDC3 TCF4 DSG2 LST1 TMEM141 FSTL1 CD86 COL9A2 IGFBP6 PLS3 VPS72 PGK1 DHFR NPDC1 ZNF385B TUSC3 TSPAN7 RNASE6 IL11RA ZNF385D MDFIC WASF1 ZFP36L1 TNS1 EML4 SYP PPP2R1A SIRPA HHEX ACTR1A ATP5MK FXYD7 SRGAP3 CPED1 ACOT7 INSIG1 SRRM4 ATOH7 SCD PPFIA2 SMAD9 PAK5 PDGFRA LCOR SGK1 EBF1 LPCAT2 PCMT1 SHLD1 ABCA7 JPT1 HK1 ENPP2 PRPH ATP5MF VAMP2 SNCA TMSB10 P2RX4 INPP5D SRI PLEKHG1 EMP2 NPC2 MEF2A PTPN13 LDHA CCND2 FYB1 COL9A1 MT1G NDNF YWHAQ VAT1L SEZ6L2 RUNDC3B COX6A1 ACAT2 RASSF4 MT-CO2 CCDC34 COLGALT1 CALU ITM2B FDPS TTC9B DDAH2 TULP1 LTBP4 GLIPR1 CRB1 STX7 DUSP1 SRGAP2B LIPG SLC17A7 PRRX1 STMN1 MGAT4A CIT NR3C1 PLCB2 VSX2 ISG15 YBX1 PGF HSPA12A RGS1 STOM C12orf75 TALDO1 BAZ2B SIX2 ITGA5 MPEG1 TCF19 SCG5 PLAC9 EIF2AK1 RUFY3 DOCK8 MYL6 RAB6B ABCG2 DYNLT3 C6orf89 TMC6 DSE MAD2L1 POLR2L PLCE1 PTGDS CAPNS1 AIPL1 S100A6 MBNL1 EML1 TGFBR2 OTULINL MT-ND2 CYFIP1 NDUFA12 PROM1 NFE2 CTSK USP15 FAM174B FN1 PLSCR1 POU6F2 LRIG3 ELOB IER5 NOG ANP32B CD4 SMAP2 ABCA4 ENO2 MCM3 CD84 FRZB MORF4L2 FNBP1L CHD7 FRMD6 SCIN OLFM1 PFDN4 CRIM1 SRSF2 LGI4 CALD1 NOTCH2 SLC7A2 MITF NSG1 CTNNA2 RHOC NR2F2 ANXA2 ABI3 B3GNT5 AURKB MYO10 UBC TNS3 CNN3 RGS8 ALDH1A3 GPM6B TPD52L1 MNDA PFKFB3 MT1F HES1 FASN LCP2 MAP1LC3B CCDC184 RBM47 ERMAP FAM111A F2R COX6B1 NRP1 MELK ARHGAP29 RUSC1 LNPK ZFP36L2 PMP22 TYROBP SOX4 SMIM18 GJA1 RND3 CXCR4 PMEPA1 ALOX5 CCNB2 PRSS23 PROX1 SLC29A1 ISLR2 LRRN3 SFT2D1 ACTB PDCD10 ATP1B2 PNMA2 LILRB4 GFRA2 H2AJ KPNA2 ITPR2 IDI1 ELOVL7 HIF3A PITX2 CST3 PLEKHO1 LAPTM5 SMAD3 ALAD IKZF1 TNS2 LOXL2 NT5DC4 TRAK2 SULF2 FAM13A TMEM59L UNC119 VKORC1 SH3BGRL CYBB CMTM3 ATP1A2 NEFM TSPAN4 PLCD4 HBG2 CEND1 TMBIM6 CPNE9 DYNC1I2 ITGAM PPOX CXCL16 LOXL1 ARID3A FOXP1 VAMP8 HBA1 ITPKB NMRK2 PLEKHH2 PCDH18 PIEZO2 FAXDC2 TMEM245 TUT7 SYT13 LAMP2 DLC1 UBAC1 TFRC CIB1 MYO9B
